Paper: PMC8928483
Source: Rummagene, which extracts columns of genes from supplementary tables. Genes are given as human symbols even where the study used another organism, and not in the table's order.

Column: v1.xml-Table_1-E3_ligase
Genes (51): KLHL20, RNF20, RNF180, UBR2, RNF123, KLHL24, DCAF8, DCAF7, RNF4, FBXO30, RNF167, NOSIP, RNF111, RNF126, ZNF598, DCAF5, UBR4, ASB9, FBXO22, KBTBD7, UBE4A, RNF2, KEAP1, PRPF19, VHL, FBXL18, FBXO10, RNF213, DCAF13, SKP1, DCAF11, RAB40C, FBXO9, RNF128, SKP2, FBXW8, CRBN, RNF113A, FBXL7, RNF149, FEM1B, STUB1, RNF31, UBR1, RNF114, RNF14, ASB6, RNF25, KCTD21, RNF130, DCAF16
